Source: Rummagene, which extracts columns of genes from supplementary tables. Genes are given as human symbols even where the study used another organism, and not in the table's order.

Genes (10): CDKN2A, DLAT, DLD, FDX1, GLS, LIAS, LIPT1, MTF1, PDHA1, PDHB
Column: IMT2-2-e68-s001.xlsx-Table_S1-Table_S1_The_expression_correlations_among_all_regulators_in_all_tumor_types; IMT2-2-e68-s001.xlsx-Table_S1-Unnamed_4; IMT2-2-e68-s001.xlsx-Table_S1-Unnamed_8; IMT2-2-e68-s001.xlsx-Table_S1-Unnamed_12; IMT2-2-e68-s001.xlsx-Table_S1-Unnamed_16; and 8 more

Genes (1052): AARSD1, ABCA12, ABCC1, ABHD10, ABHD14A, ABHD14B, ABL2, ACAA1, ACAD10, ACAD8, ACADS, ACAP2, ACAT1, ACBD4, ACOT12, ACOT13, ACOT8, ACP6, ACTN1, ACTR2, ACTR3, ACY1, ACYP2, ADAM12, ADAM17, ADAM19, ADAMTS12, ADAMTS14, ADAMTS2, ADAR, ADCY3, ADCY7, ADGRE2, ADGRF4, ADI1, AGFG2, AGO1, AGO3, AGO4, AHNAK, AHNAK2, AIFM1, AKAP13, ALDH1L2, ALDH5A1, ALG14, ALG5, ALG9, ALKBH7, ALOX5AP, AMT, ANAPC13, ANAPC15, ANAPC16, ANKLE2, ANKRD50, ANLN, ANTKMT, ANXA1, ANXA8L1, AP4E1, APCDD1L, APEH, APIP, APOA1, APOBEC3A, APOBEC3C, APOM, APOO, AQP11, ARHGAP11B, ARHGAP23, ARID1A, ARL10, ARL4C, ARL6IP4, ARPC2, ARSI, ASAP1, ASPSCR1, ASXL2, ATF7IP, ATP10D, ATP2B4, ATP5F1A, ATP5F1B, ATP5F1C, ATP5F1D, ATP5IF1, ATP5MC1, ATP5MC2, ATP5MC3, ATP5ME, ATP5MG, ATP5MJ, ATP5MK, ATP5PB, ATP5PD, ATP5PF, ATP5PO, ATPAF1, ATPAF2, ATXN1L, BACH1, BARD1, BAZ1A, BAZ2A, BCKDHB, BCL9L, BCS1L, BICD2, BLOC1S1, BMAL2, BMP1, BMP2K, BNIP1, BORCS7, BPHL, BRCA2, BRIP1, BRWD3, BUD23, C11orf71, C15orf40, C15orf61, C18orf32, C18orf54, C1orf56, C5AR1, C6orf136, CA5A, CALML5, CAMSAP1, CAP1, CBL, CCDC12, CCN4, CCNB1IP1, CCNG1, CCNT1, CCR4, CCR8, CCS, CD101, CD109, CD274, CD300E, CD320, CD44, CD80, CD84, CD86, CDC42SE1, CDH11, CDKL5, CDKN2A, CDKN2B, CENPI, CEP135, CEP350, CEP97, CFAP68, CGAS, CHCHD10, CHCHD2, CHCHD4, CHD8, CHMP2A, CHPT1, CHST11, CHSY1, CHSY3, CIAO2A, CIAO2B, CISD3, CLCA2, CLEC2B, CLEC5A, CLEC7A, CLMP, CLOCK, CLPP, CLSPN, CLYBL, CMC1, CMIP, CMKLR2, CMTM1, CNPY2, CNTRL, COA3, COA4, COA5, COL10A1, COL11A1, COL1A1, COL24A1, COL5A1, COL5A2, COL8A2, COLGALT1, COPE, COPS9, COQ10A, COQ3, COQ4, COQ5, COQ8A, COQ9, CORO1C, COX11, COX14, COX16, COX17, COX18, COX20, COX4I1, COX5A, COX5B, COX6A1, COX6B1, COX7A2, COX7A2L, COX7B, COX7C, COX8A, COXFA4, CREB1, CREBBP, CRIPTO3, CRLF3, CRLS1, CRYL1, CSF2RB, CSGALNACT2, CSNK1G1, CTDSP2, CTHRC1, CTTNBP2NL, CWC15, CYB561D2, CYBB, DAPP1, DCLRE1B, DCXR, DDT, DDTL, DECR1, DECR2, DELE1, DENND2C, DGKA, DHODH, DHPS, DHRS12, DHRS7B, DHRSX, DHX8, DMAC1, DMAC2L, DNAJC13, DNAJC19, DNAJC30, DNMT1, DNPH1, DOCK2, DPH5, DPM3, DSC3, DSE, DSG3, DUSP18, DUSP7, DYRK2, DYRK3, E2F7, ECH1, ECHS1, ECI1, ECI2, ECSIT, EDF1, EGFL6, EHBP1L1, EHD2, EIF2AK2, EIF4EBP3, ELF4, ELK3, ELOB, ELP5, ELP6, EMC1, EMC6, EMP1, ENDOG, EPHX2, ERO1A, ERP29, ESD, ETFRF1, ETV3, ETV3L, EXOC6B, EXOSC7, EYA3, FAHD2A, FAM185A, FAP, FAT2, FAU, FBXL15, FCGR2C, FDX1, FGD6, FH, FHIT, FIS1, FKBP14, FKBP15, FLNA, FMNL1, FMNL3, FN3K, FOSL2, FOXJ3, FOXK1, FOXRED1, FPR1, FPR2, FPR3, FRMD8, FSCN1, FXN, FYB1, GADD45GIP1, GAL3ST4, GALT, GAPVD1, GAS2L3, GATD3, GBP6, GCAT, GCDH, GCSH, GFER, GFOD1, GKAP1, GLI3, GLIPR1, GLOD4, GLRX5, GLYCTK, GMEB1, GNA15, GNAI3, GNB1, GNB4, GON4L, GOT1, GOT2, GPATCH8, GPR132, GPR141, GPR161, GPR68, GPR84, GPR87, GRHPR, GSDMC, GSTK1, GSTZ1, GTF3C4, HACL1, HADH, HADHB, HAGH, HAPLN3, HCAR2, HCK, HDDC3, HECA, HEG1, HELB, HEXIM2, HIBADH, HIGD1A, HIGD2A, HINT1, HINT2, HIVEP1, HIVEP2, HIVEP3, HK2, HMGCL, HOXC13, HPSE, HSCB, HSD17B10, HSD17B4, HSD17B8, HSPE1, HYCC1, ICAM1, ICE1, IDNK, IFFO2, IFI16, IKZF3, IL12RB2, IL17RA, IL1RAP, IL20RB, IL21R, IL2RA, IL36G, IL36RN, IL4R, IL7R, IMMP1L, IMMP2L, INHBA, IPMK, IPPK, IQGAP1, IRAK3, ISCA2, ISCU, ITGA2, ITGA5, ITGAM, ITGAX, ITPR3, ITPRIP, ITPRIPL2, IVD, IVL, JAGN1, JAK1, JOSD1, KDM2A, KDM5A, KDM5B, KGD4, KIF26B, KIF2A, KIF9, KIRREL1, KLC4, KLF15, KLF7, KLHDC2, KLHDC9, KLHL6, KNG1, KPNA6, KRT14, KRT16, KRT17, KRT5, KRT6A, KRT6C, LAMTOR4, LATS1, LCN12, LCOR, LDHD, LEAP2, LETMD1, LHFPL2, LIAS, LILRA6, LILRB3, LIMS1, LIPT1, LNPEP, LOC728743, LOX, LRCH3, LRRC8C, LRRK1, LSM3, LTB4R, LTB4R2, LUZP1, LYPD5, LYRM1, LYRM9, MACF1, MACROD1, MALSU1, MAML1, MAP3K2, MAP3K6, MAP4K5, MAP7D1, MARVELD1, MAST4, MBLAC1, MBNL1, MCAT, MCEE, MCL1, MCRIP2, MCTP1, MDH1, MEAK7, MED13L, MEFV, METTL25B, MGAT5, MGST2, MICAL2, MICALL1, MICB, MICOS13, MKKS, MKNK1, MLYCD, MMAB, MMP1, MMP13, MMP14, MMP3, MMS22L, MN1, MNDA, MOB3A, MPC1, MPC2, MPDU1, MPND, MRC2, MROH8, MRPL1, MRPL12, MRPL16, MRPL2, MRPL20, MRPL21, MRPL22, MRPL23, MRPL32, MRPL34, MRPL35, MRPL40, MRPL41, MRPL43, MRPL44, MRPL46, MRPL48, MRPL53, MRPL54, MRPL57, MRPS11, MRPS18B, MRPS24, MRPS25, MRPS26, MRPS28, MRPS31, MRPS33, MRPS9, MRTFA, MSN, MSRB2, MST1, MTARC1, MTERF2, MTF1, MTFMT, MTHFS, MTIF3, MTRES1, MX2, MXD1, MYCBP2, MYG1, MYH9, MYO1G, MYO9A, MYO9B, MYOF, MYSM1, N4BP1, NABP1, NAXD, NBPF10, NCF2, NCOA3, NDE1, NDFIP1, NDUFA1, NDUFA10, NDUFA11, NDUFA12, NDUFA13, NDUFA2, NDUFA3, NDUFA5, NDUFA6, NDUFA7, NDUFA8, NDUFA9, NDUFAB1, NDUFAF1, NDUFAF2, NDUFAF3, NDUFAF4, NDUFAF5, NDUFAF8, NDUFB1, NDUFB10, NDUFB11, NDUFB2, NDUFB3, NDUFB6, NDUFB7, NDUFB8, NDUFC1, NDUFC2, NDUFS3, NDUFS4, NDUFS7, NDUFS8, NDUFV1, NDUFV2, NDUFV3, NECAB3, NFKB1, NFU1, NHP2, NIN, NIPBL, NLRC5, NLRP1, NLRP3, NOD2, NOL9, NOTCH2, NPC1, NPRL2, NRL, NSMCE1, NTHL1, NUDT16L1, NUDT6, NUDT7, NUDT9, NUP153, NUP188, NUP62, NXPE3, OARD1, OAS2, OAS3, OCIAD1, ODF2L, OGDHL, OGFRL1, OLFML2B, OSCAR, OSMR, OTUD4, OTULIN, OXNAD1, OXSM, P2RY6, PAK2, PAM16, PANX1, PARK7, PARP14, PCBD1, PCCA, PCCB, PCYT1A, PCYT2, PDCD1LG2, PDHA1, PDHB, PEBP1, PEMT, PEX11G, PEX16, PEX39, PEX7, PFDN5, PFKFB3, PGLYRP3, PGLYRP4, PHB1, PHB2, PHPT1, PHYH, PIAS3, PIGH, PIGP, PIK3CA, PIK3CG, PIN4, PKM, PKP1, PLA2G4E, PLAU, PLAUR, PLEC, PLEKHJ1, PLEKHM2, PLK2, PLK3, PLXNA1, PMAIP1, PMPCA, PMPCB, PNKD, PNPO, PODNL1, POFUT4, POLDIP2, POP5, PPA2, PPP1R18, PPP1R7, PPP1R9B, PPP4R1, PRADC1, PRDM1, PRDM2, PRDX2, PRDX3, PRDX5, PRKDC, PROSER3, PRR14L, PRRC2C, PSMG4, PSTK, PTAFR, PTGR2, PTHLH, PTOV1, PTPMT1, PTPN1, PTPN12, PTPN14, PTPN22, PTPRE, PTS, QDPR, QSER1, RAB27B, RAB31, RAP2B, RASA2, RASAL2, RASSF5, RBL1, RBMS1, RC3H2, RCOR1, RECQL, REEP6, REL, RELT, REPIN1, RHBDF2, RHBDL2, RIC1, RIDA, RIN2, RIT1, RLF, RNF168, RNF169, RNF19B, RNF213, RNF5, ROCK1, ROMO1, RPL14, RPL15, RPL24, RPL26L1, RPL27A, RPL29, RPL32, RPL34, RPL37A, RPL6, RPP14, RPP25L, RPS14, RPS19BP1, RPS23, RPS25, RPS27L, RRAGC, RSAD1, RSAD2, RUBCN, RUNX1, RUNX2, RUNX3, S100A7, S100A8, S100PBP, SACK1A, SAMD4B, SAMD9, SAMD9L, SAMHD1, SAMSN1, SAP18, SAT2, SBNO2, SBSN, SCAND1, SCRN2, SDHD, SDR16C5, SDR39U1, SDSL, SEC11C, SEC61B, SELENOK, SENP1, SERF2, SERPINB13, SERPINB2, SERPINB3, SERPINB4, SERPINB7, SERPINB8, SERTAD2, SERTAD4, SFRP2, SFXN3, SFXN4, SH3GLB1, SH3PXD2A, SH3PXD2B, SHBG, SHOX2, SIRPB1, SIRPB2, SIRT3, SKI, SKIL, SLC10A6, SLC12A6, SLC16A3, SLC25A1, SLC25A11, SLC25A20, SLC25A24, SLC25A26, SLC25A3, SLC25A33, SLC25A38, SLC25A4, SLC25A47, SLC27A5, SLC28A3, SLC33A2, SLC35D2, SLC37A2, SLC37A4, SLC43A1, SLFN11, SLFN12L, SLFN5, SLIRP, SMCO2, SMDT1, SMG1, SMIM11, SMIM20, SMIM7, SMURF2, SNRNP25, SNRNP35, SNX29, SOD1, SPAG7, SPATA24, SPCS1, SPCS2, SPEN, SPHK1, SPRR1B, SPRR2D, SPRYD4, SRCAP, SRGAP2, SRP14, SSH1, SSH2, ST8SIA4, STAG1, STAT1, STAT2, STAT3, STING1, STK16, STK4, STRADB, STRN, STX11, STX6, SUCLG1, SUCLG2, SULT2A1, SURF1, SUSD6, SWAP70, SZT2, TACO1, TAF1L, TANC2, TAOK1, TAP2, TATDN3, TBCA, TCAF2, TCAIM, TCP11L1, TCTA, TENT4A, TEP1, TET2, TET3, TEX264, TGFB1, TGM5, THBD, THBS2, THEMIS2, THYN1, TIMM10, TIMM13, TIMM8B, TKFC, TLR1, TLR2, TLR6, TLR8, TM4SF19, TM7SF2, TMA7, TMEM120A, TMEM126A, TMEM126B, TMEM129, TMEM14B, TMEM14C, TMEM154, TMEM177, TMEM184B, TMEM205, TMEM208, TMEM223, TMEM230, TMEM256, TMEM42, TMEM43, TMEM45A, TMOD3, TMPRSS11D, TNC, TNFAIP3, TNFAIP6, TNFRSF9, TNFSF13B, TNIP3, TNNT1, TOPBP1, TP63, TPM4, TPPP2, TRAF3, TRAM2, TRAPPC2L, TRAPPC6A, TREM1, TRERF1, TRIO, TRIP12, TRPT1, TRPV3, TRUB2, TSC22D2, TST, TTC38, TTLL5, TUBB6, TUSC2, TXN2, TXNL1, TXNRD2, TYMP, UBA6, UBASH3B, UBL5, UBN1, UBR4, UBXN7, UBXN8, UGCG, UHMK1, ULBP2, UNC5B, UQCC6, UQCR10, UQCR11, UQCRB, UQCRC1, UQCRC2, UQCRFS1, UQCRQ, UROS, USP30, USP31, UXT, VCAN, VCL, VPS28, WASF2, WBP1, WDHD1, WDR47, WDR83OS, WNK1, WNT9A, WWC3, XIRP1, XRN1, YBEY, YEATS2, ZBED11, ZC3HAV1L, ZNF185, ZNF267, ZNF444, ZNF469, ZNF511, ZNF563, ZNF699, ZNFX1, ZNHIT1, ZSCAN20, ZSWIM4
Column: IMT2-2-e68-s001.xlsx-Table_S2-Unnamed_4

Genes (196): ARID5B, ATF1, ATF2, ATF4, BACH1, BATF, BHLHE40, BRCA1, CEBPB, CEBPD, CEBPG, CENPB, CLOCK, CREB1, CREB3, CREB5, CSTA, CTCF, CUX1, CUX2, DLX3, E2F1, E2F2, E2F3, E2F4, E2F5, E2F6, EBF1, EGR3, EGR4, EHF, ELF1, ELF4, ELK1, ELK3, ELK4, EOMES, EP300, ERG, ESRRA, ESRRB, ETS1, ETS2, ETV1, ETV2, ETV3, ETV5, ETV6, FLI1, FOSL2, FOXA1, FOXA2, FOXJ3, FOXM1, FOXP2, GABPA, GABPB1, GABPB2, GATA2, GATA3, GLI2, GLI3, GLIS3, GMEB2, HES1, HIC1, HIF1A, HINFP, HLF, HOXD11, HSF1, INSM1, IRF1, IRF4, IRF7, JUN, JUND, KLF13, KLF16, KLF3, KLF5, KLF8, LEF1, LHX2, MAFF, MAFK, MAX, MAZ, MEF2A, MESP1, MSC, MXI1, MYBL1, MYBL2, MYC, NFATC1, NFIC, NFKB1, NFKB2, NFYA, NFYB, NFYC, NR1I3, NR2C2, NR2F1, NR3C1, NR4A2, NRF1, ONECUT2, OVOL1, PATZ1, PAX5, PAX6, PAX7, PBX3, PLAG1, POU2F2, PPARA, PPARG, PRDM1, PTF1A, PURA, RARA, RARG, RELA, RELB, REST, RFX2, RFX3, RFX4, RFX5, RFXANK, RREB1, RUNX2, RUNX3, RXRA, RXRB, SIX5, SMAD3, SMARCC1, SOX15, SOX17, SOX18, SOX8, SOX9, SP1, SP2, SP3, SP4, SPDEF, SPI1, SPIB, SREBF1, SRF, STAT1, STAT3, STAT5A, TAL1, TBP, TCF12, TCF3, TCF4, TCF7, TCF7L1, TCF7L2, TEAD4, TFAP2A, TFAP2C, TFAP2E, TFCP2, TFDP1, TGIF1, THAP1, TLX1, UBTF, USF1, USF2, YBX1, YY1, ZBTB33, ZBTB6, ZBTB7A, ZBTB7B, ZBTB7C, ZEB1, ZIC1, ZIC4, ZKSCAN3, ZNF143, ZNF148, ZNF263, ZNF281, ZNF384, ZNF423, ZNF524, ZSCAN16
Column: IMT2-2-e68-s001.xlsx-Table_S5-Table_S5_TF-mRNA_pairs_that_may_target_different_cuproptosis_regulators_in_each_tumor_type

Genes (24): ACTA2, CD274, CD8A, CLDN3, COL4A1, CTLA4, CXCL10, CXCL9, GZMA, GZMB, HAVCR2, IDO1, IFNG, LAG3, PDCD1, PDCD1LG2, PRF1, SMAD9, TBX2, TGFBR2, TNF, TWIST1, VIM, ZEB1
Column: IMT2-2-e68-s001.xlsx-Table_S10-Table_S10_The_correlations_between_cuproptosis_activity_score_and_immunomodulator_expression_in_each_tumor_type

Paper: PMC10989956
